Paper: PMC10130760
Source: Rummagene, which extracts columns of genes from supplementary tables. Genes are given as human symbols even where the study used another organism, and not in the table's order.

Column: mmc1.docx-2-SAMPLE
Caption: Multimedia component 1
Genes (18): PLAC8 C6 BBS9 POLR3F POLR3G CD82 C2 C9 C5 C3 SUPT20H C7 POLR3H CKLF C4A TBL1XR1 C12orf57 NUCLEOLIN
